Gene lists read by software from the paper's tables and supplementary files (Rummagene). Names were converted to human gene symbols, whatever the organism studied; row order is not kept.

Genes (5): ADAM10, CREB5, CXCL5, NOTCH1, SOX4
Column: etm-15-04-3247.nxml--Targets
Caption: to perform a meta-analysis. The characteristics of the eight included studies are presented in **Table I**  Characteristics of the eight included studiesCXCL5ADAM10FOS, METPOU2F1, CAPN6CREB5C-MET, SOX4SOX4NOTCH1

Paper: PMC5841030
